Paper: PMC3961492
Gene lists read by software from the paper's tables and supplementary files (Rummagene). Names were converted to human gene symbols, whatever the organism studied; row order is not kept.

Column: v1.xml-Table_2-Gene; v1.xml-Table_4-Unnamed_1
Genes (9): TYR, PIGU, MC1R, CDK10, TPCN2, ASIP, SLC24A4, IRF4, KITLG
